Paper: PMC10808102
Gene lists read by software from the paper's tables and supplementary files (Rummagene). Names were converted to human gene symbols, whatever the organism studied; row order is not kept.

Column: 41419_2024_6466_MOESM2_ESM.docx-1-Human_Gene
Genes (7): PIEZO1 TRPV1 TRPC1 TRPA1 PIEZO2 GAPDH TRPV4
